Paper: PMC6972755 (part 1 of 3)
Gene lists read by software from the paper's tables and supplementary files (Rummagene). Names were converted to human gene symbols, whatever the organism studied; row order is not kept.

Column: 42003_2020_763_MOESM3_ESM.xlsx-Supplementary_Data_1-Supplementary_Data_1_Marker_genes_for_each_cell_state_in_vitro
Caption: first reconstructed the decidual pathway in vitro using single-cell transcriptomics. As depicted in Fig. **1**  Supplementary Data
Genes (1023): AAGAB AASDHPPT ABCA8 ABCA9 ACSL3 ACSL4 ACTA2 ACTB ACTG1 ACTG2 ACTN1 ACTN4 ACTR2 ACTR3 ADAM10 ADAM12 ADAM33 ADAMTS12 ADAMTS13 ADAMTS14 ADAR ADGRG6 ADM ADRA2A AEBP1 AFAP1 AHNAK AIMP1 AK3 AKAP12 ALDH1A1 ALDH1L2 ALDH3A2 ALPK2 ANLN ANO6 ANP32A ANP32B ANP32E ANTXR2 ANXA11 ANXA13 ANXA2 ANXA5 APEX1 APMAP APOE APOL2 APOL6 APP APPL1 ARFGEF2 ARHGAP1 ARHGAP11A ARHGAP21 ARHGAP29 ARHGAP5 ARID1A ARID5B ARL6IP1 ARPC1B ARPC5 ASPH ASPM ATAD2 ATF4 ATOSA ATP1A1 ATP1B3 ATP2A2 ATP2B1 ATP2B4 ATP5F1E ATP5ME ATXN2 AURKA B4GALT1 B4GALT4 BAG2 BAMBI BAZ1B BAZ2A BAZ2B BCAT1 BDKRB2 BHMT2 BICD2 BIRC5 BMPR2 BOD1L1 BRD2 BRD3 BUB1 BUB1B BUB3 C12orf75 C1QTNF7 C1S C1orf198 CACUL1 CALD1 CALM2 CAP1 CAP2 CAPN2 CARS1 CAT CAV1 CAV2 CAVIN1 CBX1 CBX3 CBX6 CCDC14 CCDC18 CCDC34 CCDC50 CCDC6 CCDC80 CCDC88A CCN1 CCN2 CCNA2 CCNB1 CCND1 CCNDBP1 CCNG2 CCNI CCNYL1 CCP110 CCT2 CD302 CD44 CD82 CD99 CDC20 CDC37 CDC42BPA CDC42EP3 CDC50A CDCA2 CDH2 CDK1 CDK2 CDK5RAP2 CDKN1A CDKN2C CDKN3 CDV3 CDYL CENPE CENPF CENPN CEP128 CEP152 CEP295 CEP55 CEP57 CEP63 CEP78 CERK CERS6 CFAP97 CFI CHD1 CHD3 CHST2 CIP2A CIRSR CIT CKAP2 CKAP2L CKAP5 CLIC4 CLIP1 CLSPN CLTA CLTB CMTM6 CNN1 CNN2 CNR1 COBLL1 COL12A1 COL15A1 COL1A1 COL1A2 COL4A1 COL4A2 COL6A1 COL6A2 COL6A3 COL7A1 COL8A1 COTL1 COX7A2 COX7C COXFA4 CPT1A CREBBP CRIM1 CRNKL1 CRTAP CSDE1 CSK CSRP1 CTCF CTNNA1 CTR9 CTSC CTTNBP2NL CUL4B CXCL14 CYB5R3 DAB2 DARS1 DAZAP1 DBN1 DCAF5 DCTN1 DCTN2 DDAH2 DDR2 DDX18 DDX21 DDX27 DDX46 DDX54 DEK DEPDC1 DEPP1 DESI2 DHRS3 DHRS7 DIAPH3 DKK3 DLC1 DLG1 DLGAP5 DNAJB11 DNAJB4 DNAJC10 DNAJC2 DNMT1 DNTTIP2 DPP4 DPYSL3 DRAM1 DRAP1 DROSHA DSEL DSP DSTN DTNBP1 DYNC1H1 DYNC1I2 DYNC2I1 DYNLL2 DYNLRB1 ECT2 EDIL3 EDNRB EEF1A1 EEF1D EEF2 EFCAB14 EFR3A EHBP1 EHD2 EIF2AK1 EIF2S3 EIF3D EIF4A1 EIF4A2 EIF4B EIF4E2 EIF5B ELF1 ELF2 ELK3 ELL2 ELOVL5 EMX2 ENAH ENDOD1 ENO1 EP300 EPB41L2 EPB41L3 EPN2 EPRS1 ERBIN ERGIC1 ERGIC2 ERP29 ERV3-1 EXT1 EZH2 EZR FADS2 FAM114A1 FAM120A FAM32A FANCD2 FANCI FARP1 FAT1 FAU FBL FBLIM1 FBLN1 FBLN2 FBXO32 FER FGF1 FGF11 FGF7 FGFR1 FILIP1L FIP1L1 FJX1 FLNA FLOT1 FMR1 FN1 FNBP1 FOXP1 FRMD6 FSTL1 FXR1 FYN FYTTD1 G2E3 G3BP1 GABARAPL1 GADD45A GADD45B GADD45G GALNT15 GANAB GAPDH GBP1 GBP2 GBP3 GBP4 GCC2 GCLC GDI2 GLRX2 GLRX3 GLS GNA12 GNG11 GNG12 GNPTAB GOLIM4 GOLM1 GOLM2 GPR161 GPSM2 GPX3 GREM1 GSPT1 GSTO1 GTSE1 GYPC H1-0 H2AC6 H2AZ1 H2AZ2 H6PD HAP1 HDGF HDGFL2 HEG1 HINT1 HIRIP3 HJURP HMGB2 HMGB3 HMGCS1 HMGN2 HMGN3 HMGXB4 HMMR HNMT HNRNPA2B1 HNRNPD HNRNPDL HNRNPH3 HNRNPK HNRNPM HNRNPU HNRNPUL1 HNRNPUL2 HOXA10 HOXD10 HSD11B1 HSP90AA1 HSPA9 HSPB1 HSPB6 HSPD1 HSPE1 HSPH1 HTRA1 IARS1 IBTK IDI1 IER3 IFNGR1 IFT25 IFT54 IGF2 IGFBP3 IL13RA1 ILF3 INCENP INHBA INPP4B INSIG1 IPO5 IQGAP1 IRAG1 IRF2BP2 IRS1 ISG15 IST1 ITGA4 ITGA6 ITGAV ITGB1 ITM2B ITPR2 ITPRIPL2 JAK1 JAZF1 JMY JPT1 KANK2 KCND2 KDELR1 KDELR2 KDM2A KDR KHDRBS1 KHSRP KIF11 KIF14 KIF15 KIF18A KIF1C KIF20A KIF20B KIF23 KIF2C KIF4A KIF5B KLC1 KLF9 KLHL42 KMT2A KMT2E KMT5A KNL1 KNOP1 KNSTRN KPNA2 KPNA6 KPNB1 KRAS KRCC1 KRT18 LACTB LAMA4 LAMB1 LARS1 LASP1 LBH LDHA LEFTY2 LEPROTL1 LGALS1 LGR4 LMAN2 LMNA LMNB1 LMO4 LMO7 LMOD1 LONRF2 LOXL2 LRIG1 LRPPRC LRRFIP2 LSM14A LTBP2 LTN1 LUC7L3 MACF1 MAD1L1 MAGI3 MAGOH MAN2A1 MAP3K20 MAP4 MAP4K4 MAP4K5 MASP1 MBD2 MBNL1 MCL1 MDC1 MDK MDM2 MEF2A MEIS1 MELK MFSD1 MGP MINDY2 MIS18BP1 MKI67 MKLN1 MOB1A MORF4L2 MPHOSPH8 MPRIP MRFAP1 MRPS35 MSI2 MSRB3 MT-CO2 MT-ND6 MTAP MTCH1 MTCL2 MTHFD2 MTPN MYADM MYH10 MYH9 MYL12A MYL12B MYL6 MYL9 MYLK MYO1B MYO1E MYO6 MYOF MZT1 NAA15 NAA20 NABP1 NACA NAP1L1 NAP1L4 NARS1 NASP NAV1 NBR1 NCAPD2 NCAPG NCAPG2 NCAPH NCOR1 NCOR2 NDC80 NDUFA1 NDUFA5 NDUFB1 NECTIN2 NEFM NEGR1 NEIL3 NEXN NFIC NFIX NFKBIA NFKBIZ NFYB NID1 NIFK NIN NMT1 NONO NOP53 NOP56 NPEPPS NPTN NR1D2 NRBP1 NREP NRIP1 NRP2 NSA2 NSD1 NSD2 NT5E NTN4 NUAK1 NUB1 NUCKS1 NUCLEOLIN NUF2 NUMA1 NUP107 NUPR1 NUSAP1 ODF2 OLFML2B OMD OPTN OSBPL9 OTULINL P4HA1 PA2G4 PABPC1 PABPC4 PALLD PAMR1 PAPSS2 PARD3 PARN PARP4 PBK PBX1 PCDH18 PCDH20 PCDH7 PCOLCE PDAP1 PDCD7 PDE4B PDE4DIP PDE5A PDHA1 PDLIM2 PDLIM5 PDS5A PDZRN3 PEA15 PEAK1 PEBP1 PFKP PGR PGRMC1 PHF3 PHGDH PHLDB2 PHPT1 PHTF2 PID1 PKD2 PKM PKP4 PLAT PLEKHA4 PLIN3 PLOD1 PLRG1 PLS3 PMEPA1 PMP22 POGLUT3 POSTN PPIG PPM1G PPME1 PPP1CB PPP1R12A PPP1R12B PPP3CA PRC1 PRDM11 PRDX4 PRDX6 PRKAR1A PRKDC PRMT2 PRPF38B PRR11 PRRC2B PRRX1 PRSS12 PRSS23 PRUNE2 PSD3 PSIP1 PSMA4 PSMB7 PSMC3 PSME1 PSRC1 PTEN PTGR3 PTK7 PTMA PTMS PTN PTP4A2 PTTG1 PYGL QKI QPCT RAB10 RAB13 RAB23 RAB3B RABAC1 RAC1 RACK1 RAD21 RAN RANBP9 RARRES2 RARS2 RBBP7 RBFOX2 RBM6 RECQL REN RETREG1 RFC3 RFLNB RFTN1 RGS2 RHOBTB3 RIF1 RIOK1 RND3 RNF19A RNF213 ROCK1 RPF1 RPL10A RPL11 RPL13A RPL15 RPL18 RPL22 RPL23 RPL26 RPL27A RPL3 RPL30 RPL32 RPL34 RPL35A RPL36 RPL37 RPL37A RPL38 RPL4 RPL5 RPL7A RPLP1 RPLP2 RPS12 RPS13 RPS14 RPS15A RPS18 RPS19 RPS20 RPS21 RPS24 RPS25 RPS27A RPS27L RPS3 RPS4X RPS6 RPS8 RRM1 RRM2 RSF1 RSL1D1 RSL24D1 RSRC2 RSRP1 RSU1 RUFY1 RWDD2B RYBP S1PR3 SAE1 SAV1 SBNO1 SCAF11 SCD SCPEP1 SCRN1 SEC11A SEC11C SEC23A SELENOM SELENOP SELENOW SEMA3A SEMA3B SEMA3C SEMA5A SERPINE1 SERPINH1 SERTAD4 SESN3 SET SF3B1 SF3B2 SFPQ SFRP1 SFSWAP SGIP1 SGMS2 SGO1 SGO2 SH3BGRL SH3BGRL3 SH3PXD2A SHCBP1 SKA2 SKIC3 SLC1A1 SLC1A2 SLC25A24 SLC25A6 SLC2A12 SLC2A13 SLC38A1 SLC38A2 SLC7A2 SLC8A1 SLTM SLU7 SMAP1 SMAP2 SMARCA1 SMARCA2 SMARCC1 SMARCC2 SMC1A SMC2 SMC3 SMC4 SMIM14 SMNDC1 SNCA SNCAIP SNRNP70 SNRPB2 SNRPD3 SOAT1 SP100 SPAG5 SPARC SPATS2L SPC25 SPDL1 SPECC1 SPIN1 SPOCK1 SPON1 SPTAN1 SQSTM1 SRP72 SRSF11 SSBP1 SSR1 SSRP1 STAU1 STC2 STK38 STMN1 STRAP SUCLG2 SULF1 SUPT5H SWAP70 SYF2 SYNCRIP SYNE1 SYNE2 SYNJ2 SYNPO2 TACC1 TACC3 TAF15 TAF1D TAGLN TAGLN2 TAOK1 TARDBP TARS1 TBC1D23 TCEAL1 TCEAL4 TCEAL8 TCF12 TCF25 TCF4 TEAD1 TES TFPI2 TGFBI THBS1 THBS2 THRA TIMP2 TIPE1 TJP1 TM9SF3 TMED9 TMEM123 TMEM200A TMEM43 TMEM45A TMPO TMSB10 TMX3 TNFRSF12A TNFRSF1B TNKS2 TNNT2 TNPO1 TNS1 TNS3 TOMM7 TOMM70 TOP2A TOP2B TPM1 TPM2 TPM4 TPT1 TPX2 TRAM1 TRAM2 TRIO TSC22D1 TSHZ1 TSPYL2 TSR1 TTC31 TTK TUBA1A TUBA1B TUBA1C TUBB TUBB4B TUBB6 TXLNA TXNIP TYMS UACA UBA52 UBASH3B UBE2L6 UBE2Z UBE3A UBL3 UBR5 UBTF UBXN1 UBXN7 UGCG UGGT2 UGP2 UQCR10 UQCRB UQCRQ URI1 USO1 USP1 USP13 USP22 USP53 UTRN VANGL1 VASP VAT1 VCL VEGFA VEZF1 VGLL3 WARS1 WDFY1 WDR1 WDR43 WIPF2 WNT2 WNT5A WSB1 WWC2 XPO1 XPOT XRCC6 YAP1 YARS1 YES1 YPEL5 YWHAB YWHAE YWHAH ZBTB7A ZC3H13 ZCCHC24 ZCRB1 ZFP36L1 ZFP36L2 ZFP91 ZHX1 ZKSCAN1 ZMAT3 ZNF146 ZNF248 ZNF326 ZNF331 ZNF33A ZNF618 ZNF804A ZWILCH

Column: 42003_2020_763_MOESM3_ESM.xlsx-Supplementary_Data_2-Supplementary_Data_2_Differentially_expressed_genes_DEG_in_vitro_S1-S7
Caption: first reconstructed the decidual pathway in vitro using single-cell transcriptomics. As depicted in Fig. **1**  Supplementary Data
Genes (881): AASDHPPT ACO1 ACSL3 ACSL4 ACTN1 ACTN4 ADAM12 ADAM33 ADAMTS1 ADAMTS2 ADAMTS9 ADAR ADD3 ADM ADRA2A ADRA2C AEBP1 AHNAK AHNAK2 AIMP1 AKAP12 AKAP13 AKAP9 ALDH1A1 ALDH1L2 ALDH9A1 ANGPT1 ANKLE2 ANKRD11 ANKRD28 ANP32B ANXA11 ANXA5 APCDD1 APEX1 APOL2 APOL6 APP ARF1 ARHGAP21 ARID5B ARL3 ARL6IP5 ARL8B ARLN ARMC9 ARMCX3 ARPC1B ARPC2 ARPC5 ASAH1 ATF4 ATP13A3 ATP1A1 ATP1B3 ATP2B1 ATP2B4 ATP5F1E ATP5IF1 ATP5MC3 ATP5ME ATP6AP2 ATP6V0E1 ATP6V1G1 ATXN1 ATXN2 BASP1 BDKRB2 BMPR2 BOD1L1 BPNT2 BRD2 BRD3 BTBD3 BTF3 C11orf96 C1QTNF7 C1orf198 C1orf21 C5orf24 CAB39L CACUL1 CALD1 CALM1 CALR CALU CANX CAPZB CARS1 CAV1 CAVIN1 CBX1 CBX6 CCDC14 CCDC47 CCDC50 CCDC80 CCN1 CCN2 CCND1 CCNI CCT2 CD164 CD248 CD44 CD46 CD55 CD59 CD81 CD99 CDC16 CDC37 CDC42EP3 CDC50A CDC73 CDH11 CDH2 CDKN1A CDV3 CEMIP CERT1 CFL2 CHD1 CHD3 CHD9 CHSY1 CHURC1 CIRSR CKAP4 CLCN3 CLIP1 CLSTN2 CLTA CLU CMTM6 CNN1 CNN2 COBLL1 COL12A1 COL14A1 COL15A1 COL3A1 COL4A2 COL5A1 COL5A2 COL8A1 COPB1 COPS2 COX7C CPT1A CREB3L2 CREBBP CRIM1 CRISPLD2 CRTAP CRYAB CSDE1 CST3 CTCF CTNNA1 CTNNAL1 CTNND1 CTR9 CTSA CTSC CTSD CTSK CTSL CTTN CTTNBP2NL CUL4B CXXC5 CYB5R3 DAB2 DARS1 DBN1 DCAF5 DCN DCTN1 DCTN2 DDAH2 DDB1 DDR2 DDX17 DDX54 DECR1 DEK DERL1 DHRS3 DHX29 DHX36 DIO2 DKK1 DLG1 DNAJB11 DNAJC1 DNAJC10 DNAJC3 DNTTIP2 DPP4 DPYSL3 DRAM1 DRAP1 DROSHA DSP DUSP1 DYNC1I2 DYNLRB1 EDEM3 EDF1 EDIL3 EEF1A1 EEF1D EEF2 EID1 EIF2A EIF2S3 EIF3D EIF3M EIF4A1 EIF4A2 EIF4E2 ELF2 ELK3 ELOVL5 EMC7 EMILIN2 EMP1 EMX2 ENAH ENDOD1 ENO1 EP300 EPB41L3 EPS8 ERBIN ERGIC2 ERLEC1 ERP29 ERP44 ETF1 ETS2 EXT1 EZR F2R FADS1 FAF2 FAM120A FAM32A FAM50A FAM89A FAP FARP1 FAT1 FAU FBLIM1 FBLN1 FBLN5 FBN1 FBXO7 FER FERMT2 FGF1 FGF7 FGFR1 FILIP1L FIP1L1 FJX1 FKBP14 FKBP3 FKBP7 FLNA FN1 FNBP1L FNDC3A FOXO1 FOXP1 FRMD6 FSTL1 FTH1 FTL FYN G3BP1 GABARAPL1 GADD45A GADD45GIP1 GANAB GAS1 GBP1 GBP2 GBP3 GBP4 GCC2 GCLC GLIPR1 GLRX GLS GLUL GNAS GNB1 GNG11 GNL2 GNPTAB GOLIM4 GPR161 GRB2 GREM1 GYPC H1-0 H6PD HAND2 HDGF HDGFL2 HEG1 HEXIM1 HINT1 HLA-B HMGB2 HMGCS1 HMGN2 HMGXB4 HNRNPA0 HNRNPK HNRNPR HNRNPUL1 HOMER1 HSP90B1 HSPA2 HSPA5 HSPA9 HSPB1 HSPD1 HSPE1 HSPH1 HTR2B HTRA1 IARS1 IBTK ID4 IDI1 IER3 IFI16 IFIT3 IGF2 IGFBP1 IGFBP2 IGFBP3 IGFBP4 IKBIP IL13RA1 IL15 IL1R1 IL6ST ING1 INHBA INPP4B INSIG1 INSR IQGAP1 IRAG1 IRS2 ISCU ISLR IST1 ITFG1 ITGA1 ITGA4 ITGA6 ITGAV ITGB1 ITM2B JAZF1 JMY KANK2 KDELR1 KDELR2 KHSRP KIDINS220 KIF1C KLF9 KMT2A KMT2E LACTB LAMA4 LAMB1 LASP1 LAYN LBH LDHA LDLR LEPROT LGALS3 LHFPL6 LIMS1 LITAF LMAN1 LMNA LMO4 LMO7 LMOD1 LONP2 LONRF2 LOX LOXL2 LPAR1 LPIN2 LRP10 LRPAP1 LRRFIP1 LRRFIP2 LSAMP LSM14A LTBP2 LTN1 LTV1 LUC7L3 LUM LUZP1 MACF1 MACROH2A1 MAGED1 MAGI3 MANF MAP1A MAP1B MAP1LC3B MAP3K20 MAP3K5 MAP4K4 MAP4K5 MAP7D1 MAPKAP1 MARCKS MASP1 MBNL1 MCC MCFD2 MCL1 MCUR1 MDK MDM2 MEDAG MEF2A MEIS1 MFGE8 MGP MGST1 MINDY2 MLEC MMP14 MMP2 MORF4L1 MORF4L2 MPHOSPH6 MPRIP MRFAP1 MRPL33 MSANTD4 MT-CO2 MT-CO3 MT-ND6 MTAP MTDH MTHFD2 MTR MX1 MYADM MYDGF MYH10 MYH9 MYL12A MYL12B MYL9 MYLK MYO1B MYO6 MYOF NAA15 NABP1 NACA NALF1 NARS1 NASP NAV1 NBN NBR1 NCOA4 NCOR2 NDUFA1 NDUFB2 NDUFS5 NEFM NEGR1 NEXN NFIC NFIX NFKBIA NFYB NID1 NIFK NIN NMT1 NOAZFP NONO NOP53 NPEPPS NRBP1 NREP NRP2 NSA2 NT5C2 NUAK1 NUB1 NUCB2 NUDT9 NUMA1 NUPR1 OAZ1 OCIAD1 OGFRL1 OPTN ORMDL1 OSBPL9 OSTC P3H2 P3H4 P4HA2 P4HB PALLD PALMD PAMR1 PAPSS2 PARD3 PARP14 PBX1 PCBP1 PCDH18 PCDH7 PCMT1 PCOLCE PCYOX1 PDAP1 PDCD4 PDE5A PDIA3 PDIA4 PDIA6 PDLIM1 PDLIM2 PDLIM5 PDZRN3 PEA15 PEAK1 PEBP1 PGK1 PGR PGRMC1 PHACTR2 PHGDH PHTF2 PIK3C2A PKD2 PKIG PLAT PLEKHA4 PLIN2 PLOD2 PLPP3 PLS3 PMEPA1 PNPLA8 POLR1F PON2 POSTN PPIB PPME1 PPP1CB PPP1R12B PPP1R15A PRDX1 PRDX3 PRLR PRMT2 PRNP PRRX1 PRXL2A PSD3 PSIP1 PSMA7 PSMC3 PSMD1 PSMD12 PSMD14 PSMD7 PSME1 PTMA PTMS PTN PTPN11 PTPN13 PTTG1IP PWWP3B PXDN RAB10 RAB13 RAB1A RAB23 RAB2A RAB3B RACK1 RANBP9 RAP1B RARRES2 RB1CC1 RBBP6 RBFOX2 RBM6 RBPMS RCN2 RDH11 REV3L REXO2 RGS2 RHOB RHOBTB3 RHOU RIN2 RND3 ROCK1 ROCK2 RORB RPL11 RPL13A RPL15 RPL18 RPL23 RPL26 RPL27A RPL3 RPL32 RPL34 RPL35 RPL35A RPL36 RPL37 RPL37A RPL38 RPL6 RPLP0 RPLP1 RPLP2 RPN2 RPS12 RPS13 RPS14 RPS15A RPS18 RPS19 RPS2 RPS20 RPS21 RPS24 RPS25 RPS27A RPS27L RPS5 RPS6 RSF1 RSL24D1 RSRP1 S100A13 S1PR3 SAFB2 SAR1A SARAF SAT1 SAV1 SCARA5 SCD SCP2 SCRN1 SDC2 SEC23A SEC31A SEC61B SEC62 SELENOK SELENOS SELENOW SEMA5A SEPTIN11 SERINC1 SERINC3 SERP1 SETD7 SETDB2 SFPQ SFRP1 SGCB SGIP1 SH3BP5 SH3D19 SIPA1L2 SKIC3 SLC16A1 SLC2A10 SLC37A3 SLC38A1 SLC39A6 SLC8A1 SLFN5 SMAP1 SMARCA2 SMARCC1 SMARCC2 SMARCE1 SMC3 SMIM15 SMNDC1 SMOC2 SNCAIP SNRNP70 SOX4 SP100 SPARC SPARCL1 SPECC1 SPIN1 SPTLC2 SPTSSA SQSTM1 SRI SRP14 SRPRA SSR1 SSR2 ST3GAL5 STAT1 STAT3 STAU1 STC2 STK38 STRAP STT3B SUB1 SUCO SULF1 SULF2 SUPT5H SWAP70 SYAP1 SYF2 SYNJ2 SYNPO2 TAGLN TANK TAOK1 TARS1 TBX3 TCEAL1 TCEAL3 TCEAL4 TCF12 TCF25 TCF4 TCF7L2 TES TFPI TFRC TGFBI TGM2 TGOLN2 THBS1 THBS2 THY1 TIMM17A TIMP1 TIMP3 TJP1 TLK1 TM9SF3 TMBIM1 TMBIM6 TMED10 TMEM167A TMEM43 TMEM45A TMEM50A TMEM59 TMEM87A TMF1 TMSB10 TMSB4X TMX1 TMX3 TMX4 TNFRSF12A TNFRSF1B TNPO1 TNRC6B TNS1 TNS3 TOMM70 TPM1 TPM2 TPM4 TRAM2 TRIO TSC22D1 TSLIG3A TSPAN5 TXLNA TXN TXNDC15 TXNIP UBB UBL3 UBTF UBXN1 UBXN7 UFL1 UGCG UGGT2 UQCRB USO1 USP15 USP22 USP46 USP53 USP8 UTP23 UTP3 UTRN VASP VAT1 VCAN VEGFA VEZF1 VIM VPS26A VPS29 WARS1 WDFY1 WNT2 WNT4 WNT5A WSB1 WT1 WWC2 WWTR1 XAF1 XPC XPOT XRCC6 YARS1 YBX3 YIPF5 YIPF6 YME1L1 YPEL5 YWHAE YWHAH ZBTB38 ZBTB7A ZCCHC17 ZCCHC24 ZCRB1 ZEB1 ZFAND3 ZFAND5 ZFAND6 ZFP36L1 ZFP36L2 ZFP91 ZHX1 ZMAT3 ZMPSTE24 ZNF331 ZNF33A ZNFX1 ZRANB1

Column: 42003_2020_763_MOESM3_ESM.xlsx-Supplementary_Data_2-Unnamed_15
Caption: first reconstructed the decidual pathway in vitro using single-cell transcriptomics. As depicted in Fig. **1**  Supplementary Data
Genes (287): AASDHPPT ABCA8 ABI3BP ACTA2 ACTB ACTG1 ACTN1 ACTR2 ADAM10 ADAMTS5 AFAP1 AKAP12 ALDH1A1 ANXA1 APBB2 APOO ARID5B ARL6IP5 ATP13A3 ATP2A2 ATP5IF1 ATP6V0E1 ATXN1 BDKRB2 BHMT2 BTBD3 C11orf96 C1orf21 CAB39L CALD1 CAP1 CAPN2 CAVIN1 CCDC6 CD55 CD82 CDC42EP3 CDC73 CDH2 CDKN1C CFAP97 CFH CITED2 CLEC2B CLEC2D CLTB CLU COL1A2 COL4A1 COL4A2 COL6A3 COX6C CTSB CTSL CUL4B CXCL14 DCBLD1 DCN DIPK1A DNAJC13 DSEL DSTN ECE1 EDNRB EIF5 ELOVL5 EPB41L2 EPB41L3 EPRS1 ERBIN F2R FADS1 FAM114A1 FAM89A FKBP2 FKBP3 FLNA FN1 FNDC3B FTH1 FTL GABARAPL1 GADD45G GBP1 GLIPR1 GLRX GNAI1 GNG11 GPR161 HAND2 HIF1A HMGCS1 HSPB1 HSPH1 HTRA1 IBTK IFI27 IFIT3 IGF2 IGF2R IGFBP1 IGFBP6 IL15 ING1 INHBA INPP4B ISCU ITGA6 KDM1A LAMA4 LAMB1 LARS1 LAYN LCP1 LDLR LIMCH1 LMOD1 LPP LRPAP1 LUM MAOA MAP3K5 MAP4 MAPK14 MARCKS MCAM MCC MCFD2 MEDAG MEIS1 MESD METAP2 MGST1 MKLN1 MMP14 MORF4L2 MPZL1 MSRB3 MXRA7 MYADM MYL12A MYL6 MYL9 MYLK MYO1B MYO5A NBN NCOA7 NDRG1 NEXN NFE2L1 NID1 NID2 NIFK NUPR1 PALLD PAPPA PBX1 PBXIP1 PCBP1 PCDH20 PDGFD PDLIM5 PGRMC2 PHACTR2 PHF14 PHLDB2 PLA2R1 PLAUR PPFIA1 PPP1CB PPP1R12A PPP1R15A PRL PRLR PRRX1 PRSS23 PRXL2A PSD3 PTEN PTGR3 PTTG1IP QPRT RAD50 RBBP6 RBM3 RBMS1 RBP1 RCAN1 REN REST RETREG1 REV3L RGCC RHOB RHOU RND3 RPLP1 RSRC2 RSU1 RYBP S1PR3 SAMD9 SARAF SAT1 SCARA5 SDF4 SEC23A SELENOS SEMA3B SENP6 SEPTIN7 SERPINE1 SERPING1 SERPINH1 SF3B1 SFRP1 SH3PXD2A SIL1 SKIC3 SLC16A1 SLC2A1 SLC40A1 SLC5A3 SLC7A2 SMAD5 SMARCA1 SNX25 SOX4 SPARC SPECC1 SPON1 SPTLC2 SSR4 SST STAMBPL1 STAT1 SULF1 SYNCRIP SYNPO2 TAGLN TBC1D23 TCEAL4 TCF12 TCF7L2 TCP1 TES TFPI TFRC TGFBI TGM2 TGOLN2 THBS1 THOC2 THSD7A TLN1 TMBIM1 TMEM123 TMEM132B TMEM43 TPM1 TPM2 TPM4 TPST1 TSHZ1 TSPO TUBB TUBB6 TUT7 UACA UBA52 UBE2L6 UBL3 UCHL1 UGP2 USO1 USP46 VCL VPS35 WDR1 WIPI1 WNT4 XPO1 ZBTB38 ZFAND5 ZNF326 ZNF331

Column: 42003_2020_763_MOESM3_ESM.xlsx-Supplementary_Data_2-Unnamed_30
Caption: first reconstructed the decidual pathway in vitro using single-cell transcriptomics. As depicted in Fig. **1**  Supplementary Data
Genes (322): ABCA9 ABI3BP ABLIM1 ACO1 ADAMTS1 ADAMTS2 ADAMTS5 ADAR AEBP1 AKAP9 ALDH1A1 ANGPT1 ANP32B APCDD1 APLP2 APOO APP ARID4B ARID5B ARL3 ARPC2 ATP13A3 ATP2B4 ATP5F1E ATP5IF1 ATP5MG ATP5PD B4GALT4 BAMBI BAZ2B BHMT2 BNIP3L BPTF BTBD3 C1S CALM2 CALR CALU CAST CBX1 CCDC47 CCDC80 CCN1 CCNG2 CD248 CD55 CDH11 CEMIP CFI CHD9 CHSY1 CITED2 CKAP4 CLEC2D CLTB CLU COL14A1 COL1A1 COL4A1 COL4A2 COL5A1 COL7A1 CRNKL1 CRYAB CTSB CTSK CTSL CWC15 CYCS DAXX DBI DDHD1 DDX1 DEGS1 DIO2 DIPK1A DIXDC1 DKK1 DNAJC1 DPYSL2 DSE DSP EDNRB EFEMP1 EGFR EMC7 ENAH ENO1 ENPP1 EPAS1 EPS8 ERV3-1 ETS2 FADS1 FAM89A FAP FBXO32 FERMT2 FILIP1L FNBP1L FTH1 GADD45A GLRX GLUL GNAI1 GOLM1 GPATCH4 GPNMB GPR155 H3-3B HAP1 HDAC2 HMGN1 HOMER1 HSD11B1 HSPB6 HTRA1 IDI1 IER3 IFI6 IFIT3 IGF2 IGFBP1 IGFBP3 IGFBP4 ING1 INHBA IP6K2 IRF2BP2 IRS1 IRS2 ISG15 ITGA1 ITM2B JMJD1C KAT6B KCND2 KDR KIF13A LAYN LCP1 LDLR LEFTY2 LGALS3 LIMA1 LIMCH1 LIMS1 LMAN1 LOX LSAMP LTBP2 LTN1 MACF1 MANF MAOB MAP4K4 MAP4K5 MBNL1 MCFD2 MDK MEDAG MFGE8 MGLL MGST1 MMP2 MRPL33 MSI2 MT-CYB MT-ND5 MTDH MX1 MXRA8 MYADM MYH10 MYH9 MYL9 MYLK MYO10 MYO5A MYO6 NALF1 NDUFB2 NKTR NNMT NOAZFP NPC2 OGFRL1 OLFML2B OSBPL8 P3H4 P4HA2 PALLD PALMD PAMR1 PAPPA PAPSS2 PARK7 PARM1 PBXIP1 PCDH20 PDCD4 PDE4B PDIA3 PDIA6 PDLIM1 PGRMC1 PGRMC2 PHACTR2 PLAT PLCL1 PLOD2 PLPP1 PLPP3 POLR2L POMP PPFIBP1 PPP1R7 PRRC2B PSAP PSMD7 PSME4 PTMA PWWP3B PXDN RAP1B RBFOX2 RCAN1 REN REST RFTN1 RGCC RHOQ RHOU RIN2 RND3 RNF13 RPL23 RPL31 RPL35 RPL4 RPLP1 RPS2 RPS27L RPS5 RPS6 RPS8 RXFP1 S100A6 SAMD9 SAXO6 SBDS SBNO1 SCARA5 SCPEP1 SELENOS SEMA5A SEPTIN11 SERF2 SERPINE1 SESN3 SETX SH3PXD2A SIL1 SIPA1L2 SKIL SLC1A1 SLC38A2 SLC40A1 SLC5A3 SLC7A8 SLFN5 SMARCC1 SMOC2 SNCA SNRPD2 SNX25 SNX9 SOX4 SPAG9 SPARC SPARCL1 SPART SPATS2L SPCS3 STIM1 STMN1 SYNE1 TANK TCEAL1 TCEAL3 TFRC TGM2 THBS1 TIMP2 TIMP3 TJP1 TMEM123 TMEM87B TMSB10 TMSB4X TMX3 TOP2B TSPAN5 TUBA1A TXNIP UBE2H UQCR10 USP15 VCL VEGFA VGLL3 VIM WASF2 WNT4 WNT5A WSB1 XAF1 XPC YAP1 ZC3H15 ZKSCAN1 ZNF117

Column: 42003_2020_763_MOESM3_ESM.xlsx-Supplementary_Data_2-Unnamed_45
Caption: first reconstructed the decidual pathway in vitro using single-cell transcriptomics. As depicted in Fig. **1**  Supplementary Data
Genes (354): ABCA9 ABLIM1 ACTA2 ACTG1 ACTN1 ADAMTS1 ADAMTS2 ADAMTS5 ADAMTS9 ADD3 ADM ADRA2C AFAP1 AKAP12 AKAP9 AKIRIN1 ALDH1A1 ALPK2 ANGPT1 ANTXR1 ANTXR2 ANXA2 APP ARL6IP1 ARPC2 ARPC5 ATP2B4 ATP5F1E ATP5IF1 ATP5MG BAMBI CALCOCO2 CALD1 CALM2 CALR CAP1 CAPN2 CAST CAT CAV1 CAV2 CAVIN1 CCDC50 CCN1 CCN2 CD151 CDC123 CDH11 CEMIP CFH CFI CHSY1 CITED2 CLEC2D CLSTN2 CLTC CLU CNR1 COL14A1 COL1A2 COL3A1 COL4A1 COL4A2 COL6A3 COL8A1 COX7A2 CRYAB CSGALNACT2 CTR9 CTSK CUL4B CWC15 CXXC5 DAB2 DEPP1 DIO2 DIXDC1 DKK1 DNAJC10 DSP DSTN ECE1 EFEMP1 EFR3A EGFR EHBP1 EIF2S2 ELF1 ELL2 ELOB ENPP1 EPB41L2 EPN2 ERRFI1 FADS1 FAP FBLIM1 FBLN2 FBN1 FBXO32 FERMT2 FGF1 FILIP1L FKBP5 FLNA FTL GABARAPL1 GADD45A GADD45B GADD45G GADD45GIP1 GBP1 GLIPR1 GLRX GNAI1 GOLM1 GPATCH4 GPR155 GPRC5B GPX3 GRAMD2B H2AC6 HADHA HAP1 HDAC2 HNRNPDL HOMER1 HSPA2 HSPB1 HTRA1 IFI27 IFIT3 IFITM3 IFNGR1 IGF2 IGFBP1 IGFBP4 IGFBP6 ING1 INHBA INSR IRF2BP2 IRS1 IRS2 ISLR ITGA1 ITGAV JUN KCND2 KIF13A LBH LCP1 LDHB LEFTY2 LGALS1 LGR4 LHFPL6 LIMA1 LIMCH1 LMO7 LMOD1 LOX LPP LRRFIP1 LUC7L MAGED1 MAP3K4 MAP3K5 MAP7D3 MDK MEDAG MFAP4 MGLL MGST1 MMP14 MMP2 MRPL33 MRPS6 MSRB3 MT-CO2 MX1 MXRA8 MYADM MYL12A MYL12B MYL6 MYL9 MYLK MYO5A MYOF NBN NDUFA12 NDUFB2 NEDD8 NEXN NFKBIZ NID2 NNMT NTN4 NUB1 NUPR1 OLFML2B OMD OPTN OSMR OST4 OXTR PALMD PAMR1 PAPPA PARM1 PBXIP1 PDCD10 PDCD6IP PDE4B PDLIM1 PFN1 PGRMC1 PHACTR2 PHACTR4 PHIP PHLDB2 PID1 PLAGL1 PLAUR PLCL1 PLEKHA5 PLEKHH2 PLIN2 PLOD2 PLPP1 POLR1F PPFIA1 PPME1 PPP1R12A PRL PRLR PRUNE2 PRXL2A PSD3 PTEN PTMA PWWP3B PXDN RAB11FIP1 RAB2A RALA RALBP1 RAP1B RARS2 RBBP6 RCN2 RDX REV3L RFLNB RGCC RHOB RHOQ RIN2 RND3 RNF19A ROCK2 RPL13 RPL3 RPS14 RPS19 RPS2 RPS8 RRBP1 S100A6 SAMD9 SARAF SAXO6 SBDS SCARA5 SCD SCPEP1 SELENOM SEPTIN11 SERF2 SERPINE1 SESN3 SETD7 SH3BGRL3 SH3BP5 SHOC2 SIPA1L2 SLC1A2 SLC2A1 SLC39A6 SLC39A7 SLC5A3 SLC9D1 SLFN5 SMOC2 SNCA SOD2 SOX4 SPARC SPARCL1 SPATS2L SPECC1 SPON2 SPTLC2 SSB SST STAMBPL1 STAT1 STMN1 STT3B SULF1 SULF2 SWAP70 TACC1 TAGLN TBX3 TCEAL1 TCEAL3 TCEAL4 TCF12 TCF7L2 TFPI TFRC THOC2 TIMP2 TIMP3 TLN1 TMEM14C TMEM35B TMEM87B TMSB10 TMSB4X TPM1 TPM2 TPM3 TPM4 TSPAN5 TUBA1A TUT7 TXNIP TXNRD1 UACA UBL5 UBXN2A UQCR10 USP46 USP53 VCL VIM WASF2 YBX1 ZBTB38 ZEB1 ZFAND5

Column: 42003_2020_763_MOESM3_ESM.xlsx-Supplementary_Data_2-Unnamed_59
Caption: first reconstructed the decidual pathway in vitro using single-cell transcriptomics. As depicted in Fig. **1**  Supplementary Data
Genes (338): ABI3BP ACTA2 ACTB ACTG1 ACTN1 ACTR3 ADAMTS1 ADAMTS9 ADD3 ADM ADRA2C AEBP1 AKAP12 ANTXR2 ANXA2 APOO ARID5B ATOSA ATP13A3 ATP1B3 B4GALT4 BCAT1 BHMT2 BNIP3L BTBD3 CALR CALU CAPN2 CAT CAV1 CAV2 CAVIN1 CCDC50 CCN1 CCNG2 CD248 CD2AP CD302 CD55 CD63 CDC42BPA CDH11 CDKN1C CERS6 CFH CHD9 CHSY1 CKAP4 CLMP CLN5 CLSTN2 CLU COL14A1 COL1A1 COL3A1 COL5A1 COL5A2 COL6A3 COL8A1 COMMD6 COXFA4 CRISPLD2 CRNKL1 CRYAB CTR9 CTSK CTSL CUL4B DCN DDX21 DEPP1 DERL1 DESI2 DHRS3 DHRS7 DIO2 DNAJC1 DSE DSP DSTN DYNLT1 EDNRB EFEMP1 ELF1 ELL2 EMILIN2 EMP1 EPAS1 EPB41L2 EPN2 EPS8 ERGIC1 ERP44 ERV3-1 ETS2 FADS1 FADS2 FAP FBLIM1 FBLN1 FBLN2 FBXO32 FBXO9 FEZ2 FGF1 FILIP1L FKBP5 FLNA FNBP1L FNDC3A FTH1 FTL GABARAPL1 GADD45G GALNT15 GBP1 GLIPR1 GLRX GLUL GPNMB GPR155 GPRC5B GPX3 GRAMD2B H2AC6 HSPB6 HTRA1 IDI1 IER3 IFI27 IFI6 IFITM3 IGFBP1 IGFBP3 IGFBP4 IL10RB IL15 ING1 INSR ISLR ITGA1 ITGAV ITSN1 JAK1 JUN KDR KIF13A KLF6 KNOP1 LAMB1 LAYN LBH LCP1 LDHB LDLR LIMS1 LMAN1 LMO7 LMOD1 LPP LRIG1 LRP10 LRRFIP1 LTBP2 LUZP1 MACF1 MAGED1 MAN2A1 MAOA MAOB MAP3K5 MAP4K4 MAP4K5 MASP1 MBNL1 MCFD2 MEDAG MEF2A MFAP4 MFGE8 MGLL MMP14 MT-CO2 MXRA8 MYADM MYDGF MYH10 MYH9 MYL12A MYL6 MYL9 MYLK MYO10 MYO1E MYO6 NAA20 NBN NCOA4 NEXN NFE2L1 NFKBIZ NPC2 NTN4 NUPR1 OGFRL1 OMD OPTN OSBPL8 OXTR P3H4 P4HA1 PALLD PALMD PAWR PCDH20 PCOLCE PDCD10 PDCD4 PDIA6 PDLIM5 PHLDB2 PHPT1 PID1 PIK3R1 PLAGL1 PLAT PLAUR PLIN2 PLPP3 PPFIA1 PPFIBP1 PPIB PPP1R12A PRL PRLR PRSS12 PRUNE2 PRXL2A PSMC5 QPCT QPRT RAB11FIP1 RAB31 RARS2 RBBP6 RBFOX2 RBP1 RCAN1 REN REST RHOB RHOU RNF13 RNF19A ROCK2 RPL11 RPL27A RPL30 RPS19 RPS27L RSF1 RXFP1 SARAF SBNO1 SCARA5 SCD SDC2 SEPTIN11 SEPTIN7 SERPINH1 SH3BP5 SIL1 SLC1A1 SLC2A1 SLC37A3 SLC38A1 SLFN5 SMARCA1 SMARCC1 SMIM14 SMOC2 SOD2 SOX4 SPAG9 SPARCL1 SPECC1 SPOCK1 SPON2 SSR1 SSR2 SST STAMBPL1 STT3B SUCO SULF1 SWAP70 SYNPO2 TACC1 TAGLN TANK TBC1D2B TBX3 TCEAL4 TCF7L2 TES TFPI TFRC TGM2 THBS1 THOC2 TIMP3 TKT TLN1 TMSB4X TMX3 TPM1 TPM2 TPM4 TPT1 TTC3 TUBB TUT7 TXNIP UACA UBASH3B UBE2H USP53 VCAN VCL VEGFA WNT4 WNT5A XAF1 XBP1 XPC ZKSCAN1 ZNF106 ZNF117
